Paper: PMC9305168
Gene lists read by software from the paper's tables and supplementary files (Rummagene). Names were converted to human gene symbols, whatever the organism studied; row order is not kept.

Column: EXD-31-764-s001.docx-0-Gene
Caption: TaqMan Express Human Endogenous Control Plate (Applied Biosystems). For primer assays used, see table **S1**  Table S1. Table of TaqMan assays and gene targets in qRT‐PCR  Click here for additional data file
Genes (7): TP63 IVL KRT14 HSPB1 KRT10 ITGA6 PTK2
